Paper: PMC9534377
Gene lists read by software from the paper's tables and supplementary files (Rummagene). Names were converted to human gene symbols, whatever the organism studied; row order is not kept.

Column: MCO2-3-e176.nxml--CSC_surface_marker
Caption: CSC stemness include the detection of stemness genes, surface proteins, such as CD44 and CD**1**  Key markers of cancer stem cells in solid tumors and hematological malignanciesCD4CD9CD10CD13CD15CD19CD20CD24CD25CD26CD29 (ß1 integrin)CD33CD34CD36CD44 (and its variants)CD47CD49fCD54CD61CD70CD71CD87CD90CD98CD117CD123CD133CD166CD206CD271Ov6CXCR4EpCAMLGR5ProC‐RIL1RAPLINGO2CLL‐1TIM3L1CAMEGFRABCG2CK17
Genes (33): ALCAM, CD47, CD19, CD9, CD24, PROM1, CD34, CD4, IL1RAP, MME, MRC1, FUT4, ITGA6, KIT, CXCR4, CD36, HAVCR2, EGFR, NGFR, LINGO2, CD33, CD70, DPP4, ANPEP, ABCG2, ITGB3, L1CAM, IL3RA, PLAUR, ICAM1, THY1, TFRC, LGR5
